Source: Rummagene, which extracts columns of genes from supplementary tables. Genes are given as human symbols even where the study used another organism, and not in the table's order.

Genes (14): ANKLE1, ATM, BRIP1, CYP19A1, DCC, ERCC1, FGFR2, PALB2, REV1, SLC19A1, SLC4A7, TCF21, TERF1, TERT
Column: 12885_2020_7361_MOESM1_ESM.docx-0-GENE_NAME
Caption: genes and variants with their putative role and annotations are summarized in the Table S**3**  Additional file 1

Genes (13): ATM, BRIP1, CYP19A1, DCC, ERCC1, FGFR2, PALB2, REV1, SLC19A1, SLC4A7, TCF21, TERF1, TERT
Column: 12885_2020_7361_MOESM1_ESM.docx-1-GENE_NAME
Caption: genes and variants with their putative role and annotations are summarized in the Table S**3**  Additional file 1

Paper: PMC7487711
